Source: Rummagene, which extracts columns of genes from supplementary tables. Genes are given as human symbols even where the study used another organism, and not in the table's order.

Genes (763): ABCA10, ABCA5, ABCB9, ABCC3, ABCC4, ABCC6, ABLIM1, ACSBG1, ACSBG2, ADAMTS10, ADAMTS3, ADAMTS6, ADAMTSL1, ADGRB2, ADGRF1, ADGRF5, ADGRL3, ADGRV1, AFAP1L2, AKAP6, AKR1B1, ALDH3B1, AMFR, AMOTL1, ANGPT1, ANGPTL7, ANKFN1, ANKRD1, ANTXR1, AOPEP, APBB2, APOBEC3A, AQP3, AR, ARHGAP15, ARHGAP24, ARHGAP5, ARHGEF3, ARID3A, ARID3B, ARID5B, ARL14, ASAP1, ASCC1, ASPM, ASPRV1, ATF1, ATF6, ATOH8, ATP4B, ATP8B3, ATP8B4, ATRNL1, ATXN10, AUH, AUTS2, B3GAT1, BAHCC1, BAIAP2, BASP1, BBIP1, BBS9, BCAR3, BCAS3, BCDIN3D, BCKDHB, BCL2L11, BCL3, BCOR, BDKRB1, BMF, BMP5, BNC2, BTBD3, BTD, C11orf86, C11orf96, C12orf75, C1QTNF6, C1orf198, C1orf21, C2CD5, C4BPB, C6orf132, C8orf34, CABCOCO1, CABP7, CACNA2D3, CACNB2, CACNG3, CACNG6, CAMK1D, CAMK2G, CAMTA1, CANT1, CAPSL, CARMIL1, CBLB, CCBE1, CCDC3, CCDC33, CCL28, CCN4, CCN5, CCNA1, CCNY, CD200R1L, CD2AP, CD83, CDC42EP2, CDC42EP4, CDK17, CDK20, CDKAL1, CDR2L, CDYL2, CELSR1, CEP112, CFTR, CHP1, CHRNA9, CHST11, CITED4, CLEC3B, CLK4, CLMP, CLPB, CMTM7, CNTN5, CNTN6, COL12A1, COL15A1, COL16A1, COL25A1, COL26A1, COL4A3, COLEC10, COMMD1, CPA2, CPA4, CPEB3, CPLX2, CPQ, CPS1, CRABP2, CRB1, CREB3L1, CRIM1, CRTC3, CRYAA, CSGALNACT1, CSRP1, CTSC, CYB561A3, CYB5B, CYP26B1, CYP2A6, CYP2B6, CYP3A43, CYP4X1, DAPK1, DCAKD, DEPTOR, DESI2, DHRS9, DISP1, DLC1, DNAJB12, DNAJC5B, DNASE1L3, DNM3, DOCK10, DPY19L1, DTWD1, DUSP1, DUSP23, DUSP5, DYNC2I2, DZANK1, DZIP1, EBAG9, ECE1, EDN1, EDN2, EDNRA, EEF1AKMT1, EEF2K, EFEMP1, EFNA1, EHF, ELN, ENGASE, ENO1, ENOPH1, ENOX1, ENPP2, EPB41L1, EPB41L4A, EPS8L3, ERBB4, ERC1, ERG, ERGIC1, ERI3, ERRFI1, ERVH48-1, ETV4, EVA1C, EXO1, EXOC6, EXOC6B, EXT1, EYA2, EYS, FAM110B, FAM124B, FARP1, FAT3, FAT4, FBN1, FBXO32, FERMT1, FGFR2, FHIP1A, FHL2, FIGN, FLNB, FLYWCH2, FOXI1, FOXO3, FRMD3, FST, FTO, FURIN, FYB2, FYN, GAB3, GADD45A, GALNT12, GALNT3, GALNT7, GALNTL6, GAPVD1, GATB, GDE1, GFOD1, GGT1, GIPC2, GLI2, GLI3, GMDS, GNG11, GNGT1, GOLGA8J, GOLPH3, GPHN, GPIHBP1, GPR141, GPR19, GPR21, GPR37, GPRC5C, GRB14, GRIA3, GRID2, GSG1, GSS, GSTA3, GSTM4, GTF2IRD1, GUCA2A, GULP1, HADHB, HCN2, HDAC9, HDC, HEG1, HES1, HIPK2, HPCAL1, HPGD, IDH1, IER3, IFIT2, IL15RA, IL16, IL1B, IL20RB, IL24, IL6R, IMMP2L, IMPA2, INA, INPP4B, INPP5A, INSIG2, ISYNA1, ITGB8, ITPK1, ITPR1, ITPR2, IYD, JARID2, JDP2, JPH1, KALRN, KAT2B, KATNAL1, KCNC2, KCNIP1, KCNIP3, KCNJ15, KCNK15, KCNK2, KCNK5, KCNU1, KCTD2, KCTD3, KCTD4, KIAA0825, KIAA1549, KITLG, KLF13, KLF6, KLF7, KLHL13, KLRK1, KRT8, KRT81, KRT83, KTN1, LAMA2, LAMA5, LAMB1, LAPTM4B, LDHAL6B, LDLRAD3, LEPR, LGALSL, LIF, LIMCH1, LIPA, LIPH, LITAF, LMCD1, LMNTD1, LMO1, LPGAT1, LRMDA, LRP1B, LRRC10B, LRRC4C, LRRC8D, LTBP1, LTK, LYPD6, LYPD6B, MAGEA4, MAGEC1, MAL2, MALRD1, MALSU1, MAMDC2, MAMLD1, MAP2, MAPKAPK2, MAST4, MAT2B, MATCAP2, MB, MB21D2, MBNL2, MCC, MCFD2, MDFIC, ME3, MEGF9, MET, METRNL, MEX3C, MGAT4C, MICAL2, MICAL3, MIGA2, MINPP1, MLLT10, MLXIP, MMADHC, MMD, MMP24OS, MOB3B, MPP7, MRPS27, MSI2, MSRB2, MT2A, MTHFD1L, MTUS1, MUSK, MYL6B, MYO10, MYO16, MYO1C, MYO7A, MYPN, N4BP1, NAALADL2, NADK, NANOS1, NAV2, NBPF6, NCALD, NCEH1, NCOA3, NCOR2, NDST1, NEBL, NECAB1, NEDD4L, NEDD9, NEK1, NEK7, NFIA, NFKBIZ, NFX1, NHS, NIBAN2, NINJ2, NNMT, NPLOC4, NPR3, NPY4R, NRBF2, NREP, NRP1, NRXN3, NT5E, NUAK1, NUAK2, NUP160, OAS1, OR1M1, OSBP2, OTULINL, PABIR1, PALM2AKAP2, PALMD, PANK3, PAPOLA, PAPPA, PAPSS2, PARD3, PARVA, PATJ, PCDH1, PDE10A, PDE1A, PDE1C, PDE3A, PDE4B, PDE4D, PDE6A, PDE9A, PDGFB, PDGFC, PDK4, PDLIM4, PDLIM5, PDXK, PECAM1, PEF1, PELI1, PFKL, PHACTR2, PI15, PI3, PIEZO2, PIP4K2A, PITPNA, PITPNC1, PITPNM3, PLA2R1, PLAC9, PLB1, PLCL2, PLD1, PLD6, PLEKHA5, PLEKHA6, PLEKHG1, PLOD2, PLXNA2, PODXL, POLR1A, PPARG, PPL, PPM1H, PPM1L, PPP1R15B, PPP2R2B, PRELID3B, PREX1, PRKAR1A, PRKCE, PRPF40A, PRR5L, PSG2, PTGER2, PTGES, PTGR2, PTGS1, PTHLH, PTP4A1, PTPRC, PTPRG, PTPRJ, PTPRK, PXMP4, PYDC2, RAB2A, RAB30, RAB31, RAB3C, RAD51B, RALGDS, RALGPS1, RARA, RASGRP3, RB1CC1, RBBP6, RBBP7, RBM19, RBM20, RBMS3, RBP1, RERG, RHOBTB2, RHOV, RIC3, RMDN2, RNLS, RP1L1, RPEL1, RPL39L, RPP30, RTL10, RUNX1, RUNX2, S100A10, S100A8, SACK1A, SARAF, SAT1, SCARA5, SCARB1, SCD, SCEL, SCHIP1, SCMH1, SCN1A, SCYL3, SEC24D, SEC63, SECTM1, SEMA3A, SEMA3C, SEMA3D, SEMA3F, SEMA5B, SEMA6D, SERPINI1, SETBP1, SFMBT2, SFXN1, SGK1, SGMS1, SH2D4A, SH2D6, SH3GL2, SH3PXD2A, SH3PXD2B, SHH, SHISA4, SHISAL1, SIGLEC15, SIK1, SIPA1L2, SLC10A7, SLC12A4, SLC16A5, SLC1A2, SLC22A2, SLC22A23, SLC30A8, SLC37A3, SLC38A1, SLC38A4, SLC39A13, SLC41A2, SLC45A4, SLC47A2, SLC48A1, SLC4A7, SLC7A14, SLC8A3, SLC9A8, SLCO3A1, SLF1, SLFN5, SLIT3, SLPI, SLX9, SMAD3, SMAD6, SMCO4, SMIM24, SNAI2, SNCA, SNTB1, SNTB2, SNTG1, SNX19, SOS1, SPAG9, SPATA31F1, SPATS2L, SPINK4, SPRED2, SPTB, SPTBN1, SPTLC3, SQOR, SRGAP1, SRI, SRP9, SRSF7, STARD13, STK24, STK31, STK32B, STRA6, STX11, SUB1, SUCLG1, SUGCT, SULF1, SVEP1, SVIL, SYN3, SYNJ2, SYNPO, SYPL1, TAGLN2, TANK, TAPT1, TAS2R50, TBC1D4, TBX19, TCF7L1, TCF7L2, TDRD10, TERF2, TES, TFAM, TFAP4, TFPI, TGFBR3, TGM2, THRA, THRB, THSD4, TIMP3, TLE3, TLL1, TM4SF1, TMC1, TMC5, TMC7, TMEM117, TMEM150C, TMEM184C, TMEM205, TMEM216, TMEM217, TMEM250, TMEM39B, TMEM52B, TMOD1, TMTC1, TNFRSF11B, TNFSF10, TNFSF15, TNFSF4, TNFSF8, TNRC18, TNRC6B, TNS3, TOM1L2, TOX2, TP63, TPK1, TPRG1, TPSD1, TRAF1, TRAM2, TRIB1, TRIOBP, TRIP13, TRIQK, TRPM3, TRPM6, TSHR, TSHZ2, TTC16, TULP4, TXNRD1, UBAP1, UBE2T, UBE3D, UBP1, UBTF, UGT1A6, ULK4, USP2, USP48, USP54, UST, VAV3, VCAN, VDAC2, VIT, VPS13D, VPS37B, VTI1A, VXN, WDR44, WFDC3, WIPF1, WLS, WNT5A, WNT5B, WNT7B, WWTR1, XXYLT1, XYLT1, YTHDF1, YWHAE, ZBTB16, ZBTB38, ZBTB43, ZBTB7C, ZC3H12D, ZFHX3, ZFX, ZMIZ1, ZNF148, ZNF217, ZNF281, ZNF704, ZNF831, ZNRF3, ZSWIM4, ZSWIM6
Column: 41467_2023_35864_MOESM4_ESM.xlsx-Suppl_Data_S2A-Unnamed_5
Caption: peaks overlap with sites that harbor CARM1 activity (Supplementary Fig. 1f and Supplementary Data **S2**)  Supplementary Data 2

Genes (245): ABLIM1, ACSBG1, ADGRF1, ADGRF5, AFAP1L2, AMOTL1, ANKRD1, ANTXR1, AOPEP, ARID3B, ARID5B, ARL14, ASAP1, ASCC1, ASPM, ATXN10, BASP1, BCAR3, BCL3, BCOR, C11orf86, C1QTNF6, C1orf198, C1orf21, CABCOCO1, CACNB2, CACNG6, CAMK1D, CCDC33, CCN4, CCN5, CCNA1, CD83, CDC42EP4, CDYL2, CEP112, CLK4, COL15A1, COL16A1, CPS1, CRB1, CRIM1, CRTC3, CRYAA, CSRP1, CYB5B, CYP4X1, DESI2, DUSP1, DUSP23, EFEMP1, EFNA1, EHF, EPB41L1, ERG, ERGIC1, ERRFI1, ETV4, EXO1, EXOC6B, EYS, FBN1, FERMT1, FGFR2, FHIP1A, FHL2, FOXI1, FRMD3, FTO, FURIN, FYN, GALNTL6, GAPVD1, GDE1, GFOD1, GOLPH3, GSG1, GTF2IRD1, HDAC9, HDC, HES1, HIPK2, IER3, IL24, IL6R, IMMP2L, IMPA2, INPP4B, INPP5A, INSIG2, ISYNA1, IYD, JPH1, KALRN, KCNIP3, KCNK5, KIAA1549, KRT8, KRT81, LAMA2, LAMB1, LDHAL6B, LDLRAD3, LEPR, LIF, LIPA, LITAF, LRRC8D, MAL2, MALSU1, MB, MCFD2, ME3, MEGF9, MET, MICAL2, MMD, MSI2, MTHFD1L, MUSK, MYPN, NAALADL2, NEDD4L, NEDD9, NFKBIZ, NFX1, NINJ2, NNMT, NPY4R, NREP, NUP160, OAS1, OR1M1, OSBP2, OTULINL, PABIR1, PALM2AKAP2, PALMD, PANK3, PAPPA, PDE10A, PDE1A, PDE4B, PDE4D, PDE6A, PDGFC, PDK4, PDLIM4, PI15, PIP4K2A, PLA2R1, PLB1, PLCL2, PLEKHA6, PLXNA2, PODXL, PPARG, PPL, PPM1L, PPP1R15B, PPP2R2B, PRKAR1A, PRKCE, PRR5L, PTP4A1, PTPRC, RAB30, RAB3C, RAD51B, RALGDS, RALGPS1, RBBP6, RHOV, RIC3, RNLS, RUNX1, S100A10, S100A8, SACK1A, SAT1, SEMA3A, SFMBT2, SGK1, SH2D6, SH3GL2, SH3PXD2A, SH3PXD2B, SHISAL1, SIPA1L2, SLC16A5, SLC1A2, SLC22A23, SLC45A4, SLC8A3, SLF1, SMIM24, SNCA, SPAG9, SPINK4, SRGAP1, SRI, SRP9, SRSF7, STK24, SUGCT, SULF1, SVEP1, TAGLN2, TERF2, TES, TGFBR3, TGM2, THSD4, TMC1, TMC5, TNFRSF11B, TNFSF10, TNFSF4, TNFSF8, TNRC6B, TPRG1, TRIB1, TRIP13, TRPM3, TSHR, TSHZ2, TXNRD1, UBE2T, UGT1A6, USP48, VCAN, VIT, VPS37B, VXN, WDR44, WFDC3, WNT7B, ZBTB16, ZBTB43, ZBTB7C, ZFHX3, ZFX, ZNF217, ZNF831, ZSWIM6
Column: 41467_2023_35864_MOESM4_ESM.xlsx-Suppl_Data_S2B-Unnamed_5
Caption: peaks overlap with sites that harbor CARM1 activity (Supplementary Fig. 1f and Supplementary Data **S2**)  Supplementary Data 2

Genes (142): ACTC1, ADAMTS13, ADAR, ANKRD17, ARHGEF2, ARID1A, ARID1B, BCL11B, BCL2L2-PABPN1, BPTF, C1orf159, CAD, CAPRIN1, CBLB, CECR2, CERKL, CHTOP, CMTM3, CNOT4, CREBBP, DDR1, DDX50, DDX51, DHX57, DIDO1, DLG4, DNMBP, DPYSL3, DTX2, DUSP14, DYNC1H1, EEF1A1, EEF2, EIF4G1, ELAVL1, EP300, ERI3, EWSR1, FANCA, FLNA, FUS, FZD7, G3BP1, GARNL3, GAS2L2, HMGA2, HNRNPA1, HNRNPA1L2, HNRNPA3, HNRNPAB, HNRNPD, HNRNPU, HSPA1B, HSPB8, IFIT2, IL32, ILF2, ILF3, IMPDH2, KDSR, KMT2C, KRT1, LARP1, LPP, LSM14A, MAFB, MALRD1, MBIP, MCF2, MED25, MIA3, MPLKIP, MYBPHL, MYRFL, NCOA1, NCOA3, NCOA6, NCSTN, NEDD9, NFIA, NFIB, NFIC, NFIX, OXA1L, PABPC1, PABPC4, PABPN1, PATL1, PCDH8, PCDHGA1, PCF11, PCGF5, PHF3, PLCG2, PLEC, PRRC2A, PRSS54, PTGES2, PTPRF, RBFOX2, RBM3, RBM33, RPL13A, RPRD2, SAMD4B, SCO2, SF3B2, SFPQ, SH3TC2, SKIC3, SLC1A5, SMARCD1, SNRPB, SORL1, SPATA18, SPTB, SSBP3, STAU1, TAF15, TCERG1, TFE3, TFEB, TGM1, THRAP3, TLN1, TLN2, TMEM131, TMEM39A, TRA2B, TRIM33, TRIM71, TULP4, UBAP2L, USP24, VAT1, WDR33, WIPF1, XIRP1, YBX3, YLPM1, ZCCHC14, ZNF638
Column: 41467_2023_35864_MOESM3_ESM.xlsx-Suppl_Data_S1A-Unnamed_3
Caption: LC-MS/MS. A total of 1062 peptides that contain di-methylated arginine were cataloged (Supplementary Data **S1A**)  Supplementary Data 1

Genes (691): ABCB7, ABCF1, ACACA, ACADVL, ACLY, ACSL3, ACTB, ACTL6A, ACTN4, AFG3L2, AGK, AGR2, AGTPBP1, AHCY, AIFM1, AIMP2, AKAP8L, ALDH1A1, ALDH1B1, ALDH7A1, ALDOA, ALKBH4, ALYREF, ANP32B, ANXA1, ANXA2, AP2A1, AP2B1, ARF3, ARHGDIA, ARHGEF2, ARMC6, ASCC3, ASRGL1, ATAD3A, ATP1A1, ATP2A2, ATP2A3, ATP2B1, ATP5F1A, ATP5F1B, ATP5F1C, ATP5MF, ATP5PB, ATP5PO, ATP6V1A, ATP6V1B2, ATP6V1H, ATXN10, ATXN2L, AZGP1, BAG2, BOLA2, BRAT1, BRI3BP, BUB3, C1QBP, CAD, CALB1, CALM3, CALML5, CALR, CAMK2D, CAND1, CANX, CAPRIN1, CARHSP1, CBR1, CCAR2, CCDC47, CCT2, CCT3, CCT4, CCT5, CCT6A, CCT7, CCT8, CDC5L, CDK1, CEP170, CFL1, CHD4, CHLSN, CIRBP, CKAP4, CKB, CLTC, CMBL, CNBP, CNOT1, COASY, COPA, COPB1, COPG1, COQ8A, CPNE4, CPPED1, CRIP2, CRKL, CRMP1, CRYBG1, CS, CSE1L, CSNK1A1, CSNK2A1, CSTB, CTNNA1, CTNNB1, CTPS1, CXCR4, DAD1, DAP3, DARS1, DCD, DCTPP1, DCX, DDB1, DDOST, DDX1, DDX17, DDX39A, DDX3X, DDX5, DECR1, DEK, DHCR7, DHX15, DHX30, DHX9, DLAT, DLST, DMXL2, DNAJB6, DNPEP, DPM1, DPYSL3, DRG1, DSG1, DSP, DSTN, DUT, EEF1A1, EEF1B2, EEF1D, EEF1G, EEF2, EFTUD2, EIF2B1, EIF2S1, EIF2S2, EIF2S3, EIF4A1, ELAVL2, ELP1, ELP2, ELP3, EMD, ENO1, EPB41L3, EPCAM, EPRS1, ERH, ERLIN2, ERP44, EWSR1, EXOC4, EXOC6, EXOSC2, EXOSC3, EZR, FABP5, FABP7, FADS2, FAR1, FARSA, FARSB, FASN, FBL, FDFT1, FH, FLG2, FLNA, FN3KRP, FSCN1, FUS, FXR1, G3BP1, GANAB, GAPDH, GARS1, GART, GATAD2A, GCN1, GEMIN2, GEMIN4, GEMIN5, GGACT, GGCT, GLRX5, GLUL, GMDS, GMPS, GOLGA2, GOLIM4, GPI, GRWD1, GSR, GTF2I, GTF3C3, GTF3C5, GTPBP1, H1-10, H1-3, H2BC14, H4C1, HACD3, HADHA, HCFC1, HDAC10, HDAC2, HDAC6, HDGFL2, HIGD1A, HMGB1, HMGCL, HNRNPA0, HNRNPA1, HNRNPA2B1, HNRNPA3, HNRNPAB, HNRNPC, HNRNPD, HNRNPF, HNRNPH1, HNRNPK, HNRNPL, HNRNPM, HNRNPR, HNRNPU, HNRNPUL1, HPRT1, HRNR, HSD17B10, HSD17B11, HSD17B12, HSD17B13, HSD17B4, HSDL2, HSP90AA1, HSP90AB1, HSP90B1, HSPA1B, HSPA1L, HSPA4, HSPA5, HSPA6, HSPA8, HSPA9, HSPB1, HSPD1, HSPE1, HSPH1, HYOU1, IARS1, IDH1, IDH2, IDH3B, IGF2BP3, ILF2, ILF3, IMMT, IMPDH2, INA, INSM1, IPO5, IPO7, IPO8, IPO9, ISOC2, IVNS1ABP, KDM1A, KHDRBS1, KHSRP, KIF5B, KIFC1, KNTC1, KPNA2, KPNB1, KRT16, KRT18, KRT5, KRT6A, KRT8, KRT86, KTN1, LANCL1, LANCL2, LARP1, LARS1, LAS1L, LBR, LCMT2, LDHA, LDHB, LGALS3BP, LMNB1, LPGAT1, LRP4, LRPPRC, LRRC59, LYSMD2, MAP1B, MAP2, MAP7, MARCKS, MARS1, MAT2A, MATR3, MCCC2, MCM3, MCM5, MCM7, MDH2, MEST, MGST1, MIF, MON2, MRM1, MRPL11, MSH2, MSI2, MT-CO2, MTA2, MTDH, MTHFD1, MYCBP2, MYH9, MYL6, NACA, NAP1L4, NAV1, NCAPG2, NCBP1, NCLN, NDUFS1, NDUFS2, NDUFS3, NEDD4L, NFIB, NME1-NME2, NOLC1, NONO, NPEPPS, NPM1, NSDHL, NUCLEOLIN, NUDT16L1, NUDT21, NUP155, NUP160, NUP205, NUP85, NUSAP1, OCIAD2, OPA1, OTUB1, P4HB, PA2G4, PABPC1, PABPN1, PAICS, PARK7, PARP1, PCBP1, PCBP2, PCDH9, PCMT1, PCNA, PDCD6, PDIA3, PDIA4, PDIA6, PDXDC1, PEBP1, PEG10, PFDN2, PFKP, PFN1, PFN2, PGAM2, PGAM5, PGK1, PGLS, PHB1, PHB2, PHGDH, PIP, PIP4K2C, PKM, PLPBP, POP1, PPA1, PPIA, PPP1CC, PPP2CA, PPP2R1A, PPP2R2A, PPP6C, PPP6R3, PRDX1, PRDX2, PRDX3, PRDX4, PRKAR1A, PRKCSH, PRKDC, PRMT1, PRPF19, PRPF4, PRPF6, PRPF8, PRPS2, PSIP1, PSMA1, PSMA3, PSMA4, PSMA5, PSMA6, PSMA7, PSMB4, PSMB5, PSMC1, PSMC2, PSMC3, PSMC4, PSMC5, PSMC6, PSMD1, PSMD11, PSMD12, PSMD13, PSMD2, PSMD3, PSMD4, PSMD6, PSME1, PSME2, PTBP1, PTPN11, PUF60, PYGB, QARS1, RAB11A, RAB14, RAB1B, RAB2A, RAB39A, RAB5C, RAB7A, RAB8A, RACK1, RAN, RANBP9, RANGAP1, RARS1, RBBP4, RBBP7, RBFOX2, RBM4, RBMX, RCC2, RCN1, RCN2, RFC2, RFC3, RFC4, RFC5, RNH1, RPL10, RPL10A, RPL11, RPL12, RPL13, RPL14, RPL17, RPL18, RPL18A, RPL19, RPL21, RPL22, RPL23, RPL23A, RPL24, RPL26L1, RPL27, RPL27A, RPL28, RPL3, RPL30, RPL31, RPL32, RPL35, RPL35A, RPL36, RPL37A, RPL38, RPL4, RPL5, RPL6, RPL7, RPL7A, RPL8, RPL9, RPLP0, RPLP1, RPLP2, RPN1, RPN2, RPS10, RPS11, RPS12, RPS13, RPS14, RPS15, RPS15A, RPS16, RPS18, RPS19, RPS2, RPS20, RPS23, RPS24, RPS25, RPS26, RPS27, RPS27A, RPS28, RPS3, RPS3A, RPS4X, RPS5, RPS6, RPS7, RPS8, RPS9, RPSA, RRM1, RRM2, RTN3, RUVBL1, RUVBL2, S100A8, SACK1H, SARS2, SCAMP3, SCGN, SDHA, SEC23B, SEC24C, SEC61A1, SEPTIN9, SERBP1, SET, SF3B2, SF3B3, SFPQ, SFXN1, SHMT2, SKP1, SLC16A1, SLC1A5, SLC25A1, SLC25A11, SLC25A13, SLC25A22, SLC25A3, SLC25A5, SLC25A6, SLC3A2, SMAP1, SMARCA4, SMARCC1, SMARCC2, SMARCD1, SMARCD2, SMARCE1, SMC1A, SMC2, SMC3, SMC4, SMN2, SNRNP200, SNRPA1, SNRPD2, SPATS2, SPTAN1, SQSTM1, SRP14, SRP72, SRPK1, SRRM2, SRSF1, SRSF2, SRSF3, SRSF5, SSBP1, SSR4, SSRP1, STAU1, STAU2, STK39, STOML2, STT3A, SUB1, SUPT16H, SV2A, SYNCRIP, TAGLN2, TALDO1, TBCC, TCP1, TECR, TFRC, TIMM50, TJP1, TKT, TMEM165, TMEM70, TMPO, TNPO1, TOMM22, TOP1, TOP2A, TPI1, TPM3, TPP2, TRAFD1, TRAP1, TRIM25, TRIM27, TRIM28, TRIM29, TSG101, TTC21B, TUBA1A, TUBA1B, TUBA1C, TUBA3D, TUBA4A, TUBB, TUBB2B, TUBB3, TUBB4B, TUBG1, TUFM, TXN, TXNDC5, TXNRD1, U2AF1, U2AF2, UBA1, UBE2N, UBE2S, UBE3A, UBR5, UPF1, UQCRC2, USP5, USP7, USP9X, VAPA, VARS1, VCP, VDAC1, VDAC2, WDR5, XPO1, XPO5, XPOT, XRCC5, XRCC6, XRN2, YBX1, YME1L1, YWHAE, YWHAG, YWHAH, YWHAZ, ZC3HAV1, ZC3HAV1L, ZW10
Column: 41467_2023_35864_MOESM6_ESM.xlsx-Sheet1-Unnamed_3
Caption: and found that the top-ranked binding protein is NFIB (Fig. 2j and Supplementary Data **S4**)  Supplementary Data 4

Paper: PMC9870865
